Paper: PMC5874980
Source: Rummagene, which extracts columns of genes from supplementary tables. Genes are given as human symbols even where the study used another organism, and not in the table's order.

Column: SCI2018-4217259.nxml--Target
Caption: compared with IGF2BP1; however, a number of client mRNAs for IGF2BP2 have been identified (**Table 1**)  Known target mRNAs of IGF2BP2IGF2UCPPINCH2MURF3CI/CIVNRASHMGA1
Genes (5): HMGA1 IGF2 LIMS2 NRAS UCP1
